Paper: PMC3107442
Gene lists read by software from the paper's tables and supplementary files (Rummagene). Names were converted to human gene symbols, whatever the organism studied; row order is not kept.

Column: fphys-02-00024.nxml--Gene_symbol
Caption: significance and fold change direction for the six genes were confirmed by RT-PCR. Table **2**  RT-PCR and Microarray results comparison (p < 0.01)GAD1CRHBPHTR1AHTR2ACCK
Genes (5): CCK CRHBP GAD1 HTR1A HTR2A
